Source: Rummagene, which extracts columns of genes from supplementary tables. Genes are given as human symbols even where the study used another organism, and not in the table's order.

Genes (179): AAK1, ABI1, ABLIM3, ACLY, ACSL3, ADAM15, ADRM1, AGAP3, AKR1A1, ANKLE2, ANXA6, APBB2, APLP2, ARFIP1, ARHGAP10, ARHGAP17, ARHGEF12, ATP11C, ATP2C1, ATP6V0A1, ATXN2, BRD8, BRD9, CARD19, CASK, CCDC125, CD44, CD46, CD47, CD59, CDKAL1, CELF1, CERT1, CLK2, CLSTN1, COA1, COL8A1, CPEB2, CTNND1, CUL2, CYRIB, DBF4B, DEPDC1, DHRS4, DHX30, DHX33, DOCK7, DTX2, ECT2, EFCAB14, EHMT2, ERC1, ETFA, EXOC7, FAM107B, FBH1, FHL2, GALNT11, GLMN, GNAS, GOLGA2, GOLGA4, GOLT1B, HERC3, HYCC1, IFI44, IFT88, IL1RAP, ILRUN, INF2, IRF3, ITGA6, ITGB1BP1, ITPRID2, KDM3A, KIAA1191, KIAA1217, KIF13A, KLHL5, MACF1, MAP2K7, MARK2, MARK3, MBD1, MBNL1, MCFD2, MFF, MIS12, MITD1, MON2, MORF4L2, MOSPD1, MPRIP, MPZL1, MTDH, MTERF4, MTMR10, MTRR, MYL6, MYO1B, NAV2, NCAPG2, NDUFV3, NFE2L1, NGLY1, NIPA2, NRG1, NRM, OSBPL3, OSBPL9, PACRGL, PALLD, PAM, PDCD6, PFKM, PHLDB1, PIEZO1, PIGT, PLOD2, PPIP5K1, PPIP5K2, PPP2R5D, PPP3CB, PRC1, PRMT2, PRR3, PTBP1, PTK2, PUM2, PXDN, QDPR, RALGAPA1, RAP1GDS1, RAPGEF1, RBM4, RNF181, RNF213, RPP30, RUBCN, RWDD1, SDCCAG8, SEC31A, SELENOF, SLC3A2, SLC50A1, SLIT2, SNX11, SPAG9, SPATS2, SPRING1, SPTAN1, STK40, STX2, STX3, SUN1, TAFAZZIN, TBC1D23, TBPL1, TCF7L2, TEAD1, TERF1, TJP1, TMEM126B, TMEM263, TMEM45A, TSPAN4, TUFT1, UBE2A, UBE3A, USP4, VAPB, WAC, WARS1, WNK1, YBX3, ZDHHC7, ZHX3, ZMYND8, ZNF655
Column: supp_066712.118_Supplemental_Table_S2.xlsx-Sheet1-Table_S2_hnRNPM-ESRP1_co-regulated_splicing_events
Caption: Supplemental Material

Genes (168): AAK1, ABI1, ABLIM3, ACLY, ACSL3, ADAM15, ADRM1, AGAP3, AKR1A1, ANKLE2, ANXA6, APBB2, APLP2, ARHGAP10, ARHGAP17, ARHGEF12, ATP11C, ATP2C1, ATXN2, BRD8, BRD9, CARD19, CASK, CCDC125, CD44, CD46, CD47, CD59, CDKAL1, CELF1, CERT1, CLK2, CLSTN1, COL8A1, CPEB2, CTNND1, CUL2, CYRIB, DBF4B, DEPDC1, DHRS4, DHX30, DHX33, DOCK7, DTX2, ECT2, EFCAB14, EHMT2, ERC1, ETFA, EXOC7, FAM107B, FBH1, FHL2, GALNT11, GLMN, GNAS, GOLGA2, GOLGA4, GOLT1B, HYCC1, IFI44, IFT88, IL1RAP, INF2, IRF3, ITGA6, ITGB1BP1, ITPRID2, KDM3A, KIAA1191, KIAA1217, KIF13A, KLHL5, MACF1, MAP2K7, MARK2, MARK3, MBD1, MBNL1, MCFD2, MFF, MIS12, MITD1, MON2, MORF4L2, MOSPD1, MPRIP, MPZL1, MTDH, MTERF4, MTMR10, MYL6, MYO1B, NAV2, NCAPG2, NDUFV3, NFE2L1, NGLY1, NIPA2, NRG1, NRM, OSBPL3, OSBPL9, PACRGL, PALLD, PAM, PDCD6, PFKM, PIGT, PLOD2, PPIP5K1, PPIP5K2, PPP2R5D, PPP3CB, PRC1, PRMT2, PRR3, PRRC2B, PTK2, PUM2, PXDN, QDPR, RALGAPA1, RAP1GDS1, RAPGEF1, RBM4, RNF181, RNF213, RPP30, RWDD1, SDCCAG8, SEC31A, SELENOF, SLC3A2, SLC50A1, SLIT2, SNX11, SPAG9, SPATS2, SPTAN1, STK40, STX2, STX3, SUN1, TBC1D23, TBPL1, TCF7L2, TEAD1, TERF1, TJP1, TMEM126B, TMEM263, TMEM45A, TSPAN4, TUFT1, UBE2A, UBE3A, USP4, VAPB, WAC, WARS1, WNK1, YBX3, ZDHHC7, ZHX3, ZMYND8, ZNF655
Column: supp_066712.118_Supplemental_Table_S2.xlsx-Sheet1-Unnamed_1
Caption: Supplemental Material

Genes (10): ABI1, APLP2, ARHGAP10, ARHGAP17, ARHGEF12, ESRP1, MYO1B, PRRC2B, SPAG9, TBP
Column: supp_066712.118_Supplemental_Table_S4.xlsx-Sheet1-Table_S4_Primers_used_in_this_study
Caption: Supplemental Material

Paper: PMC6140460
